Paper: PMC11302719
Source: Rummagene, which extracts columns of genes from supplementary tables. Genes are given as human symbols even where the study used another organism, and not in the table's order.

Column: nihpp-2024.07.27.24310936v2.nxml-Table_2-Gene
Genes (29): ADAM12, AGA, CD69, CHORDC1, CIAO2A, CRADD, DENND3, DHRS4, EBF3, HDAC4, HMGN4, HOXC8, LHX6, LRCH3, MDGA1, MSL2, NXPH2, PLEC, PRKAR1B, PSMG1, RPL35A, SAFB2, SLC12A7, SLC39A11, ST7, SYT11, TAF3, TBCD, ZNF222

Column: media-1.docx-1-Gene
Genes (144): ABL1, AFG2A, AHCTF1, AKT1, ANAPC1, ANAPC11, ANAPC4, ANAPC7, ATM, ATP6V1A, ATP6V1C1, ATP6V1E1, BRAF, CASC3, CCNA1, CDC14A, CDC25A, CDC25C, CDK1, CDK2, CDKN1A, CDKN1B, CDKN1C, CDKN2C, CDKN2D, CHEK1, CHUK, CSE1L, CSNK2A1, CUL1, DBF4, DDIT4, DEPDC5, E2F2, E2F3, E2F4, EIF4EBP1, FAU, FBLL1, FCF1, FLCN, FZD2, GADD45A, GNL2, GRB2, HDAC1, HEATR1, IKBKB, IMP3, IMP4, INS, IPO13, IPO9, KPNA1, KPNA2, KPNA3, KPNA4, KPNB1, LPIN2, LSG1, MAGOHB, MAP2K1, MCM5, MCM6, MRPL1, MRPL10, MRPL13, MRPL17, MRPL19, MRPL30, MRPL34, MRPL4, MRPS11, MRPS12, MRPS16, MRPS9, MTOR, NAT10, NOP10, NUP107, NUP160, NUP188, NUP210, NUP35, NUP93, NXF1, NXT1, PHAX, PIK3R3, POM121L2, POP4, POP5, PRKCG, RAD21, RAF1, RAN, RANGAP1, RBL2, REXO1, RHEB, RHOA, RNF152, RPL11, RPL14, RPL21, RPL22, RPL23, RPL30, RPL35A, RPL37A, RPLP2, RPP30, RPP38, RPS12, RPS15, RPS18, RPS27L, RPS6KA2, RPS9, RPSA, RPTOR, RSL24D1, SAP18, SBDS, SENP2, SKP2, SMAD2, SMC3, SOS2, SRRM1, STAG1, STRADA, STRADB, TGFB2, TTK, UBA52, WNT2B, WNT3, WNT3A, WNT5A, WNT5B, XPO1, XPO4, YWHAG
